Paper: PMC1885674
Gene lists read by software from the paper's tables and supplementary files (Rummagene). Names were converted to human gene symbols, whatever the organism studied; row order is not kept.

Column: gkm179.nxml--Gene
Caption: the human CYP24, CYP27B1, METTL1, VDIR and the reference gene RPLP0 are listed in **Table 1**  Primer sequences used in real-time PCRCYP27B1CYP24VDIRMETTL1RPLP0
Genes (5): CYP24A1, RPLP0, METTL1, TCF3, CYP27B1
